Paper: PMC10914707
Gene lists read by software from the paper's tables and supplementary files (Rummagene). Names were converted to human gene symbols, whatever the organism studied; row order is not kept.

Column: AGS3-8-251-s002.xlsx-Supplementary_table_S1-Supplementary_Table_S1_Antibodies_used_in_immunohistochemical_studies
Genes (10): MLH1 LAG3 PMS2 FOXP3 CTLA4 CD274 CD8A CD163 MSH2 MSH6

Column: AGS3-8-251-s002.xlsx-Supplementary_table_S2-Supplementary_Table_S2_List_of_genes_screened_by_OncomineTM_comprehensive_assay_v3
Genes (29): CSF1R BAP1 CBL AKT2 CCND1 AXL AKT1 CHEK2 ARAF ATR ALK ARID1A CDK12 BRCA1 CDK6 ATM ERBB2 BRCA2 CCND2 CDK4 CCND3 AKT3 BTK AR BRAF EGFR CDKN2A CDKN1B ATRX

Column: AGS3-8-251-s002.xlsx-Supplementary_table_S2-Unnamed_1
Genes (36): CDK2 MSH6 MRE11 FOXL2 ERBB2 ERCC2 CREBBP FGF3 FLT3 ETV5 MLH1 FGFR4 ERBB4 CHEK1 ERG ETV1 CDK6 FGFR2 FANCD2 EZH2 ESR1 DDR2 FGFR1 ERBB3 FBXW7 EGFR FGFR3 CDKN2B FANCI FANCA ETV4 CCNE1 CDK4 FGR CTNNB1 FGF19

Column: AGS3-8-251-s002.xlsx-Supplementary_table_S2-Unnamed_2
Genes (37): KIT NF2 MYBL1 GNAS JAK1 FLT3 FGFR3 GATA2 FGFR2 FGFR4 PIK3R1 KDR IDH2 NF1 H3-3A NOTCH2 JAK2 HNF1A HRAS IDH1 IGF1R H3C2 NOTCH4 JAK3 KRAS MET PMS2 NOTCH1 NBN NOTCH3 GNAQ MDM2 MSH2 MDM4 MYB GNA11 PALB2

Column: AGS3-8-251-s002.xlsx-Supplementary_table_S2-Unnamed_3
Genes (36): MYD88 RAD51C NTRK2 MAP2K1 MYCN NFE2L2 RNF43 MAP2K4 PIK3CB NUTM1 PDGFRA KRAS MAX RAD50 PRKACA MET MTOR MED12 RB1 MAPK1 NRG1 MYCL PRKACB PTEN PIK3CA MYC NTRK1 PTCH1 RAD51B RAD51 RAD51D MAGOH MDM4 KNSTRN PDGFRB NTRK3

Column: AGS3-8-251-s002.xlsx-Supplementary_table_S2-Unnamed_4
Genes (33): TSC2 RSPO2 NRAS NTRK3 SLX4 NTRK2 RSPO3 TP53 RAD51B SMARCA4 PIK3CB PTEN PPP2R1A RET TERT PDGFRB RAC1 SETD2 PDGFRA RICTOR PIK3CA PTPN11 RAF1 SMARCB1 STK11 RHOA RHEB RELA RB1 TSC1 PPARG NTRK1 ROS1

Column: AGS3-8-251-s002.xlsx-Supplementary_table_S2-Unnamed_5
Genes (11): SRC XPO1 SMO SPOP ROS1 SF3B1 TERT SMAD4 U2AF1 TOP1 STAT3
